Gene lists read by software from the paper's tables and supplementary files (Rummagene). Names were converted to human gene symbols, whatever the organism studied; row order is not kept.

Genes (6): PALB2, TP53, NBN, ATM, PTEN, CHEK2
Column: mmr-31-05-13495.nxml-Table_I-Gene

Paper: PMC11938414
